Gene lists read by software from the paper's tables and supplementary files (Rummagene). Names were converted to human gene symbols, whatever the organism studied; row order is not kept.

Genes (7): RPS13, RPS15, RPS16, RPS17, RPS18, RPS19, RPS20
Column: 41598_2023_Article_38585.pdf-11-Factors_1

Paper: PMC10349123
